Source: Rummagene, which extracts columns of genes from supplementary tables. Genes are given as human symbols even where the study used another organism, and not in the table's order.

Genes (133): CEP19, ROBO2, SEMA5B, LRIG1, EIF4G1, TBL1XR1, PCBP4, IL17RC, TASOR, CFAP92, IRAK2, B3GALNT1, TRH, ARMC8, PAQR9, TSEN2, PIK3CA, CMTM8, SLC6A20, PARL, LRCH3, GPR62, ZIC4, ARF4, SCN5A, ABHD14A, NUP210, B4GALT4, RBM15B, WNT7A, FBLN2, BDH1, GPR149, XXYLT1, WDR82, FRG2C, TOPBP1, SIAH2, SHISA5, LAMP3, ITGB5, CAND2, USP19, SEMA3F, SACM1L, ALDH1L1, CHST13, NBEAL2, MAPKAPK3, SOX2, IQSEC1, ITGA9, MOBP, RAB7A, CLCN2, P3H2, FSTL1, MAGEF1, IL17RE, FNDC3B, NIT2, LRRC58, CGGBP1, KBTBD8, VWA5B2, PLCL2, GMPS, ABHD6, PXYLP1, ABCC5, BBX, TFRC, MITF, ROBO1, ANKRD28, FOXP1, EIF1B, LRRN1, PDZRN3, GASK1A, RPN1, SNRK, MAP4, MRAS, STT3B, EPHB1, TMEM108, GK5, VHL, TAFA4, EPHB3, FGD5, DZIP1L, SOX14, HIGD1A, BCL6, RIOX2, TMCC1, ACY1, CMTM6, CHCHD6, TMEM45A, ATP11B, GATA2, SSR3, NCK1, SH3BP5, PPP2R3A, PLXND1, DCBLD2, TFG, UBE2E2, THRB, CSPG5, GNAI2, CACNA2D3, RAP2B, PPM1M, KY, DHX30, BOC, SLC22A13, LRRC3B, ST6GAL1, PRICKLE2, CLASP2, BHLHE40, ETV5, TRANK1, LMCD1, MANF, ABHD5, FGF12
Column: 735292.f1.xls-Лист1-Unnamed_2
Caption: Supplementary Table 1. Summary of hybridization data of DNA from 23 clear cell renal cell carcinoma samples on chromosome 3 specific NotI-microarrays

Paper: PMC4054851
